Paper: PMC4779669
Source: Rummagene, which extracts columns of genes from supplementary tables. Genes are given as human symbols even where the study used another organism, and not in the table's order.

Column: v1.xml-Table_3-Unnamed_1; v2.xml-Table_3-Unnamed_1
Genes (5): ATG2B, CD1E, HLTF, MTFR1L, PEG3
